Paper: PMC6056456
Source: Rummagene, which extracts columns of genes from supplementary tables. Genes are given as human symbols even where the study used another organism, and not in the table's order.

Column: 41598_2018_29271_MOESM2_ESM.xlsx-Sheet1-node1
Caption: for the overlapped DEGs from STRING database, and Cytoscape software was shown in Fig. **2**  Supplementary Table 2
Genes (116): ADRA1A, TLR1, COL3A1, SRC, SCN1A, SCN4A, GNA13, COL15A1, MASP2, MAPK8, CACNA1A, LDLR, MTTP, MARCKS, WAS, PAK5, NOS2, FCN2, PAK1, ARHGDIA, VAV1, IQGAP1, IL1R1, IL1R2, IRAK4, LPA, IKBKB, TLR6, ROBO2, PARD6B, PARD6G, MYO1C, PAK3, LPL, COL1A2, PAK2, ARHGDIB, PIK3CD, TRAF6, APOB, TOLLIP, SPTAN1, IRF7, TLR4, CXCL8, APOA1, GNB2, CACNA1C, SRGAP3, ARHGEF12, SCN11A, NOS1, ALDH3A2, IL6, IL1A, CAMK2G, TLR7, CALM2, GNB1, TLR5, APOE, SCN5A, GNB4, IL1B, TRAF3, LIPC, MAPK9, CDC42, FGF12, CAMK2B, CASP1, TLR3, APOC3, MBL2, ARHGAP1, IL23A, CAMK2A, SCN8A, IRAK1, MYD88, IL1RN, APOA2, IL18, CACNA1B, IQGAP2, ALDH7A1, PPP3CA, TF, SRGAP2, TLR9, SCN10A, SCN2A, ROBO1, NFKB1, PRKCZ, SRGAP1, PAK4, RYR2, TIAM1, CAMK2D, IRAK2, NOS3, MASP1, IL1RAP, SCN3A, AKR1B10, TNF, SLIT3, SLIT2, PPP3CB, APOBR, MAP3K7, CACNA1E, PIK3CB, APOF, EXOC7

Column: 41598_2018_29271_MOESM2_ESM.xlsx-Sheet1-node2
Caption: for the overlapped DEGs from STRING database, and Cytoscape software was shown in Fig. **2**  Supplementary Table 2
Genes (113): APOC3, TLR4, PIK3CB, TNF, TRAF3, PAK3, IL1R1, IL1RN, PIK3CA, TRAF6, TOLLIP, ARHGDIG, SCN8A, TLR5, ARHGDIB, LIPC, ALDH3A2, CAMK2B, MAP3K7, GNB3, PIK3CD, SRGAP2, ARHGEF12, CACNA1C, SRC, FCN2, IRAK4, IL1R2, MAPK8, APOB, COL1A2, TF, PARD6A, APOE, HAMP, IRF7, SRGAP1, NOS1, IL18, ROBO1, MARCKS, CDC42, SRGAP3, GNB2, CACNA1E, SLIT1, TIAM1, CASP1, MTTP, PAK6, MBL2, IL1RAP, PAK4, CALM2, CAMK2G, SCN2A, IQGAP1, LPA, PPP3CC, PAK1, IL1A, IL23A, KCNN2, PPP3CA, MASP1, PARD6G, GNB1, IQGAP2, TLR1, SPTAN1, RYR2, CACNA1B, AKR1B10, PPP3CB, IL1B, GNB4, COL3A1, ROBO2, CAMK2D, ARHGDIA, ARHGAP1, TLR7, LPL, NOS3, NFKB1, APOA2, SCN5A, FCN3, PRKCZ, COL1A1, SCN10A, CACNA1A, SCN1A, WAS, APOA1, TLR3, IRAK2, CXCL8, TLR9, PAK2, CETP, IL6, SCN3A, PAK5, PARD6B, TLR6, WASL, NOS2, MYD88, IRAK1, SCN11A, ADRA1A, TLR8
